Paper: PMC6423257
Gene lists read by software from the paper's tables and supplementary files (Rummagene). Names were converted to human gene symbols, whatever the organism studied; row order is not kept.

Column: 41598_2019_Article_41205.nxml--2
Caption: genes were selected by comparing the p value and FC of each gene at **2**  Top 10 up-regulated DEGs in high responders after each vaccinationALPLIGLV2–11IGLC2IGKV3D-20IGHG1CANT1UCKL1POLR3EALOX5ITPK1
Genes (10): CXCR4, NAMPT, ITPK1, CD69, ALPL, CANT1, POLR3E, NADSYN1, CD83, ALOX5

Column: 41598_2019_Article_41205.nxml--3
Caption: genes were selected by comparing the p value and FC of each gene at **2**  Top 10 up-regulated DEGs in high responders after each vaccinationALPLIGLV2–11IGLC2IGKV3D-20IGHG1CANT1UCKL1POLR3EALOX5ITPK1
Genes (10): PLXNA3, MS4A3, ITPK1, ALOX5, ALPL, TENM4, FZD3, CD69, CANT1, POLR3E

Column: 41598_2019_Article_41205.nxml--4
Caption: genes were selected by comparing the p value and FC of each gene at **2**  Top 10 up-regulated DEGs in high responders after each vaccinationALPLIGLV2–11IGLC2IGKV3D-20IGHG1CANT1UCKL1POLR3EALOX5ITPK1
Genes (6): UCKL1, ALPL, CANT1, ITPK1, ALOX5, POLR3E

Column: 41598_2019_41205_MOESM2_ESM.xlsx-Table_S5-Supplementary_Table_S5_Top_10_DEGs_in_2nd_HR_vaccinees_vs_2nd_NR_LR_vaccinees
Caption: Supplementary tables 1–14
Genes (936): IPO13, ETHE1, FLCN, TIMM21, CIMAP3, PIP4K2C, PRDM10, RAVER1, TIPRL, EXOC3, MPP3, SDHAF1, GPRC5A, PDCD2, SRD5A3, RUMY4, TRIM49D1, CHTOP, RMI1, SND1, CAT, SDC1, BRCC3, LCMT2, ZNF530, EIF4ENIF1, MESD, LRWD1, ACTN1, INVS, MRM1, SLCO4A1, ATP8B1, IFT74, SLMAP, GORAB, DTYMK, CDC123, ZNF573, TACO1, SENP6, TTC3, CHP2, KIAA2013, DDX23, IL6R, FOSL1, CCDC22, TIGD5, ZNF514, KIAA0040, MBLAC2, KRT8, PSMD3, IRS1, ATP1A2, COMTD1, POLR2J2, ARHGAP17, CREB3L4, CPO, PPIP5K2, PCLAF, TMC6, KCTD19, ZNF595, PELI2, PGS1, SULT1B1, TAOK2, UBE4A, PI4KB, GALNT9, TBC1D3C, CPSF3, CDH5, PLCB3, GART, PELI3, NEIL2, MYO1B, AKIRIN2, S1PR3, REEP3, PJVK, CDC16, CENPE, TMCO6, NANS, SYNCRIP, GALNT7, MEF2B, P2RX4, KSR1, TCF4, DNAI4, DHRS13, SLC46A3, AMBN, CYFIP1, GTF2H2C, IRAG2, GPR150, CCDC51, GTF2I, LIAT1, SAP30L, ATAD3C, TRMT1, EIF2S2, ULK3, SPECC1L, GIMAP2, ASL, RASAL3, WARS1, NEIL3, DOK7, NBPF1, ITGA6, C2orf68, TSN, ARMC7, GIMAP1, NKTR, GPX7, ABCG4, PKP4, ZNF552, ATAT1, LRRC8A, ARMH1, CREB3L3, ZNF404, KLHL29, DIPK2A, CDH17, EPB41L5, PYM1, ZSCAN30, TRABD2A, MRI1, BACE1, GTF2H4, PLA2G4C, FAAP100, SLC43A1, TSLIG3A, GSE1, RNF123, OXR1, SOHLH2, PLXNA1, FAF1, CD320, SLC50A1, C18orf21, COPZ1, SHROOM1, BMI1, SSBP1, CHD3, MKRN2, RNF6, HHIPL1, TMEM116, ENGASE, PITPNM2, YWHAG, SCOC, THEM6, OSBPL9, S100A9, CDCA2, TEDC2, NFATC2IP, SMU1, ZNF513, BRD2, HMX2, RAG2, ING2, TRAM2, PLA2G10, SH3BP1, PM20D1, POLR2E, FSAF1, TARS2, EVI5L, DMWD, LSM14A, QNG1, NAPEPLD, TRIB3, SMAD9, PASK, SLAIN2, H2AC16, TMEM38A, AADAT, GNB5, ADAP2, UCP2, RAB36, NTHL1, TESK1, PLEKHG4B, SKIC2, PPARGC1B, NDUFB1, RBM15B, CDT1, STX1B, PLSCR4, GEMIN2, CCDC14, MAN1C1, JOSD2, GEMIN4, ACSL6, SKIDA1, IRF2BP1, KLHL6, GET1, ZNF469, CD27, IPO8, SAC3D1, SORBS3, KCTD11, ELMOD3, CANT1, SLCO5A1, MUC4, RPL36A, MRPL14, DDIAS, CIP2A, FOXO6, LYPLA2, LBH, PYGO2, PARS2, EME2, PLCG1, MAP10, RNF146, MACROD2, CYTH4, LTBR, CIAO1, CGAS, SNRNP25, AICDA, TMEM150A, ABHD2, GLIS1, CLSPN, GTF2A1, SIRPD, HDLBP, ARID1A, MZB1, HIC1, USP30, GSK3B, TMEM164, NEK11, RASL10B, SLC12A4, MAPK3, LFNG, DDX46, ACSL3, PRKRA, B3GNT4, DNAJA3, DNAJC14, ZC3H11A, CASP8, VSIG1, DCAF10, NPM3, MIB2, ACSM6, MSI2, KRT10, DICER1, PBX2, MPLKIP, DCLRE1B, BTK, DOCK6, POLRMT, MRFAP1, FLI1, BFSP2, TNS2, DNAJC16, SRCAP, BEAN1, DMD, TMED9, HACD4, SULT1A3, HMCES, RPS26, ABCD3, ANKRD44, CUL4A, GNPAT, PANX1, SPCS2, RIBC1, B4GALT7, POLR1G, GPR171, PLK1, UROC1, MVK, TMEM143, ZNF449, C11orf42, EFCAB14, BST1, FAM47E-STBD1, ARID3A, RASGRP2, MAGEH1, ZNF74, TLE2, ZKSCAN1, CXCR3, GATD3, DCLRE1A, USP48, FERMT3, MX1, TERT, LPCAT3, ZNF706, PPIL3, SIGLEC7, MAGIX, TSPAN32, DIP2B, PDZD9, SOAT2, GRID2IP, LAIR2, ZNF45, ZNF181, DNAJB2, TEKTIP1, BCS1L, TADA3, SRF, SLC47A2, VPS51, GPR62, SLC12A8, ACTL6A, CPAMD8, TM9SF1, MLEC, FAM107A, C2orf81, ZNF845, SPATA6L, ETF1, CLDN15, ARRDC5, THOC1, RFX5, MRPL46, MYC, FAM120B, H2AC18, ADCY5, GOSR2, ZBP1, ARHGEF38, ORAI3, DYNC2I2, DCSTAMP, TUBA1B, SPATA1, PPP1R3E, CAPN13, YIPF4, AIP, XRCC2, TOP1, CCAR2, CRTC1, PUSL1, DDX17, QRFP, N4BP3, ATAD3A, SCYL3, SNAPC2, ANP32E, ZFTA, UBXN2B, LILRB1, TLNRD1, TUFM, PSEN2, FSD1L, UGDH, TCTN3, BRAT1, HSPD1, CXorf58, B3GAT3, C2orf15, DPYSL4, TEDC1, SAMD4B, RNF183, RGP1, SPA17, MICOS13, HMGB3, RPL26, FAM184A, SLC48A1, ZNF554, SMOC1, FGF13, LYSMD1, GINS2, ASB12, CAPN10, SHPK, MRPL32, MSH2, MCM5, SMC4, GBGT1, NLE1, SATB1, ZNF83, ANTKMT, ECHDC1, USH2A, ABHD17B, NUDCD2, MOV10, C1orf56, CC2D2B, PHACTR2, SAMD1, NEDD1, MAVS, CCDC102A, PLEKHG2, PHC2, TIE1, ZFAND6, ZNF792, EPN3, THAP2, DNAJB11, ZNG1A, ZNF318, HTR1F, SPDL1, IGSF8, RGL1, MARS2, NLRC4, FGD3, SPACDR, PDLIM2, FXR2, CCDC28B, MAP4K2, SYT6, PSKH1, AARS1, KANSL1L, UNC13B, UGT2A1, CEPT1, PAXIP1, CAD, DAD1, SLC22A17, NOG, SOCS7, LENG8, CRYBB3, PIGM, NUDT4, CCDC30, MACF1, PPARD, PLS1, TNFSF12, TSC2, NASP, INTS1, CD180, MANF, SYNPO, TTC7A, BTBD2, TMCC2, RNASE6, HNRNPU, ARPIN-AP3S2, C14orf93, COA4, TRIM5, CBL, KATNAL2, PDGFB, DUSP28, WDTC1, KLHDC7B, H4C1, USP10, PM20D2, PSD4, ANKRD34B, SLC35A2, UFSP1, ROBO1, HGH1, FAM220A, GM2A, PTEN, TCF19, PRKCE, EED, XPO1, NMNAT1, ZBTB12, EML6, GOLGA5, ZNF609, NDUFB9, GLE1, STOML2, ARSJ, ZWINT, TMEM92, MGME1, SLC38A7, WDHD1, WBP1L, TICRR, FHOD1, ZNF501, TRMU, BORCS6, ABHD17A, ACTR8, SLC45A1, KCNMB4, RING1, RNH1, PGAP6, RHOBTB2, CDK8, ALDH1L2, SLC14A2, PTPN14, TRAPPC3, TBC1D10A, CCDC90B, FKBP4, USP47, BBS10, FZD7, SMPD2, ENSA, SRPRB, SLC1A5, CSGALNACT2, NAV2, DGKZ, ZFAND4, MEX3A, ASPHD2, CSPG4, ZNF773, CHPF2, CKS2, SCLT1, C2orf42, PDIA4, BMAL2, BGLAP, GAPT, SLC25A11, CNOT11, MEX3D, IER2, REG4, PDF, RAB10, FAM221A, FUOM, AHSA1, GAMT, CIB2, EDC4, CXCR4, IFT54, EPPK1, LIPH, GRHPR, SPDYC, SLC23A3, ABCC5, DHX33, LMNB1, RGS14, TANK, C16orf54, POLR3D, SLC16A3, UBE2D4, G6PC3, SUB1, TMIGD2, AGO1, PPP2R5D, CSNK2B, SMC1A, WFIKKN1, PBX1, PLXNA3, ATRAID, WIPF3, CEP170B, TOLLIP, WNK1, DLEU7, TRAPPC8, CBLL1, PCNP, AHCY, TBCEL, MOGS, SLC27A2, TREML2, SPTSSB, RPP25, LAMB3, CLYBL, ADAM19, KLHL34, TRIM56, RCSD1, E4F1, SRGAP2, STT3B, SCAF11, APAF1, TXNDC17, GASK1A, VIPR1, ENTPD7, ENOPH1, RPA2, ABL2, EFHB, MAT2A, GPR146, HNRNPA3, PIK3C2B, EYA2, ACTL10, GEMIN5, ZBED8L, ATP8A2, CBX8, SDHAF3, MELK, ATG9A, TGFB1I1, SLC16A10, ITPA, CREBZF, SLC16A1, ZNF296, IFT140, YEATS2, MSH5, KLHDC1, GCN1, HAX1, GALNT4, CHPF, COXFA4L2, HGF, RBM27, POFUT4, GSTZ1, TIMCC, FLT4, COL18A1, NLGN2, DCBLD2, APOBEC3B, FOXD4, RBMX, MLYCD, TRNT1, MRPL50, MRPS17, DDB1, TIMM13, FAM156B, TRIM68, NECTIN3, LRRN3, MYO15A, STAMBPL1, SPRING1, ESPNL, ISM2, TMEM126B, RNASE2, OPLAH, MTHFD1, KCNV2, KLHL36, RMND5B, SLC39A14, DCPH1, MRPL51, PRDM12, DDX55, DOCK4, RRP1B, SLC39A2, PPAT, XRCC6, SNX29, CDIPT, CELA1, SMG9, TMCO1, SCD, MYCBPAP, P4HB, RORC, CCT4, LCN8, P4HTM, BATF, TEPSIN, KLLN, FUS, CEP170, CRAT, OSTC, KCNC4, GPATCH11, CNP, EPHB6, PGM2, ATPSCKMT, DARS2, CHERP, FOXJ1, SMARCA4, ABHD12B, TSC22D2, SPTLC1, SALL2, C1orf53, TRIP6, SPRY1, FBXL14, NRM, ALDH16A1, TRIM16, TBXA2R, E2F7, TOB2, WNT2B, PROB1, AK4, ACTL7A, PXMP4, LRRC73, TRIM65, SYT2, CIT, TMT1A, CAPS2, B3GALNT2, LRRCC1, PUS3, NCALD, KLHDC3, CLN3, FNDC3B, NSD2, HCFC1, PEX6, ZNF763, SIT1, LTAP1, NRTN, FNTB, DEPDC4, C19orf12, ECH1, SCAND3, CLCN3, PSPN, LYSET, ITGA11, KHSRP, TRIM41, RBM12B, UBTD2, TRIM46, ZNF655, SHISA2, SCMH1, BTLA, ANKRD16, MRPS18B, ERLN, H3C6, C19orf44, PABIR1, TRIM72, LNP1, SEMA6B, TLL2, ZKSCAN3, TFAP2A, GTF2H5, SEC23IP, PDE4DIP, RAB7A, MLX, PPIAL4G, COL5A1, SURF2, CD69, INPP5E, TMEM37, SLC35C1, HDAC2, GJA3, TASL, TOR4A, PCM1, GTPBP8, IL27RA, C14orf119, SPG21, S100A4, LRRN4, RFXAP, ST6GALNAC4, AMPH, LRRC3, KMT5B, PRPF19, CCDC57, SDHAF4, KHDC4, FOXK1, CITED4, CCN1, ZNF169, RUVBL2, FAM43A, IPO5, SURF1, WDR12, NPR2, KIF18B, ZNF10, FAM3C, TTC9, DCAF13, TRA2B, FOLR2, NSUN2, SPATA45, CYB5R3, DFFB, AIRE, MVP, CSPG5, ZNF282, TNK2, LRP10, SH2D3A, AMN, ZC3H4, ATP13A2, KPNB1, CLN6, MEAK7, NDUFA5, CMBL, VPS72, C12orf60, DNASE1L2, SLC9A2, DPY19L4, MTNAP1, MRPL22, AGRN, CYP4F3, LARGE2, LAYN, RHPN1, IRF2BPL, LGMN, LRRC63, RTN4RL1, ANKRD13D, MAP2K3, TCFL5, CYBRD1, POLE2, BAIAP2L2, MINDY1, GNA11, XTBD1, IL7R

Column: 41598_2019_41205_MOESM2_ESM.xlsx-Table_S6-Supplementary_Table_S6_Top_10_DEGs_in_3rd_HR_vaccinees_vs_3rd_NR_LR_vaccinees
Caption: Supplementary tables 1–14
Genes (366): CRIP2, NAA30, CSNK2B, ATP11A, H1-5, RBM24, APOB, UHMK1, ANKDD1A, MCFD2, TIMM13, CYBRD1, P2RY2, ZNF536, MGME1, RYK, RFK, PBDC1, COX4I1, TCF3, HHATL, METTL22, DOCK4, CUL3, PTPN11, GALNT9, EIF4A3, CCR1, GPHN, LAIR2, CXorf38, TGS1, GHR, YWHAG, AKAP7, FAT3, USP32, GSTZ1, KIF18A, DHODH, ZNF385A, DDX21, SLC7A9, SARS2, TRIM21, SLC37A1, TMEM171, CDC5L, LAP3, NLRP14, CWC25, SIPA1L2, HMGB3, CAMSAP2, ADPRS, CHMP4A, HBB, PIGZ, GBP6, TRIM5, CENPE, INSIG2, NHLH1, THBD, CTSS, CASTOR2, ZNF215, CERS6, GJD3, RRM2, NF2, SMC2, PTP4A2, TMT1B, MSH6, NRBF2, ARID2, DRC1, TENM4, NEK3, CANT1, PSME2, UROC1, CASP8AP2, CD69, TASL, LIF, ABHD18, SIGLEC15, ASPNAT, TKTL1, NAA15, MTG2, HSD17B6, SYT15, DDIT3, ST20-MTHFS, ING1, CYP2S1, GGNBP2, MEPCE, ZNF462, NUDT14, CFAP57, RASIP1, LRRC8B, IL12B, ABLIM2, TNFAIP2, SERPINF1, TBC1D3C, PIGF, TEX264, GPD2, MAP4K3, PBK, CKS2, DEPDC1, FAH, CCL19, ANXA2, UHRF1, KLHL29, NFXL1, SH3PXD2A, SLC3A2, TSPAN7, HYOU1, UBXN11, KLF16, EZH2, ASCL1, EIF3J, TBC1D1, KCNJ10, H3C12, SP6, CA6, TCERG1L, MAP2, SMC1A, CDKL5, HMGB2, SSR3, GNAI3, REG4, ATM, GLIPR1L2, MYBL2, PHF6, VASP, ZBTB32, NHERF4, OSBP, IPO7, C11orf65, GAR1, CALR3, FZD7, GNRH2, HSPA4, GNG5, GBP1, UNG, CREG1, MANBAL, CPEB1, TNFRSF17, TNFRSF11A, RAB20, PDZD9, CD300E, POLE2, USP9X, MRPS2, HK2, ENO2, TLCD3A, MED27, PSMA3, SLC23A3, RALGAPA1, MSH3, CKLF-CMTM1, CABYR, SLC43A3, TYRO3, SMYD1, CCRL2, MTHFD2, COA7, SZRD1, CBX2, SLC4A1, PAK3, CCDC39, CLTC, PRR11, EEF1AKMT1, UBA3, ARHGAP23, GID8, E2F5, ELOA, FOXP4, RPUSD4, MIA2, USP14, SALL4, DDI2, CEMIP2, DUSP28, ARMC9, ILF2, EVI2A, EVL, NHERF2, LFNG, LARS2, MOB1A, CTPS1, MAML1, MED14, PELO, XPO5, POU2AF3, MGAT5, UNC13C, PANK1, TROAP, REEP2, AICDA, GPRC5C, ANKH, H2AC21, GFOD2, WBP4, NAF1, ACBD3, DHX9, DIPK2A, MPHOSPH6, FLVCR2, SLC16A4, DTNB, ATP6V0B, GLDC, MYO10, KRT1, ZNF704, UCHL1, BPTF, KPNA2, ACSL3, CRYBG3, RESF1, GPT2, DNAJC3, EME1, SLC7A3, CCN1, IL4R, PGCKA1, SLC35A3, LRRC37A3, RIPK2, PIAS1, MAP1A, ESCO2, ITPR2, PSRC1, LNX2, PIGT, MSTN, RP2, ZNF561, PPP2CA, GRAP2, SLC16A1, INPP1, XRN2, SLC25A1, JSRP1, APOL4, CCL3, FKBPL, ASPHD2, NUDT7, TIGAR, MRPL47, CAPRIN1, HNRNPM, ATAD2B, TARS1, IL17RC, P4HTM, PLEKHO2, KCTD16, AKR1B15, PLXNC1, BMP2, LPO, ANPEP, ACSF3, SLCO2B1, TSSC4, WDR3, P2RY14, PHKA1, HSPB3, UBE2J2, SLC44A2, SCO2, NECTIN1, ARF4, ABCB4, CYSRT1, SFR1, CNP, CATSPERG, C5orf22, ENO1, IL27, ZNF598, C9orf43, ITGA11, METAP1, COA6, MTHFD1L, PLEKHG6, AKAP6, SRP19, DACT3, RELL1, MRPL23, WDFY3, NEFH, MT1G, LACTB, GLRA1, HOPX, CNKSR2, PATL1, RABL2B, VCP, NAB2, SLCO4A1, GPRIN2, ALDOC, SMS, CHURC1-FNTB, STRADA, ITGA8, ANKRD61, KPNA3, CSE1L, GNB4, ANKRD52, BHLHA15, SMC4, TOP1, ARHGAP31, SLC1A5, RPRD1B, PDIA4, ZDHHC20

Column: 41598_2019_41205_MOESM2_ESM.xlsx-Table_S7-Supplementary_Table_S7_Top_10_DEGs_in_4th_HR_vaccinees_vs_4th_NR_LR_vaccinees
Caption: Supplementary tables 1–14
Genes (300): CSNK1A1L, AKAP6, TLCD3A, ITPK1, FMO4, FBXO24, SLC9A7, SNAP47, UCKL1, ACOX2, MACF1, RUFY3, CD300LD, CHIT1, PEG10, CD177, PNPLA3, LCA5, CD40, SFRP2, LIPC, RAB40C, SPATA22, ZNF117, CCR3, OR1B1, KRTCAP2, FNTA, SPDYE1, RNASE13, PGC, NOP2, CXCR1, NOL3, CXCR3, KCNK10, PLEKHG4B, TRIM51, BTNL3, SPRY2, P2RY14, SLC45A4, ABHD5, PLVAP, TREML2, RHCE, HHLA2, CEP57, BANK1, TMEM267, ISYNA1, RPA1, DKK3, HHIPL2, ADAT3, C19orf38, STPG4, TEX22, MALRD1, CLEC4C, OR1J4, TNIP3, HBB, SRPX, ANGPTL2, TPST1, PROX1, RGPD3, ZNF730, DNASE1L1, WNT9B, SLF2, ALOX5, CMTM1, PIH1D1, RAB3B, FBXW9, ASAP1, MC1R, CDKL2, SDC2, MAP3K6, CD34, GAS6, NDEL1, TRMT1L, GAB1, PUS7L, BOD1L1, GPR85, ADAM15, ETFBKMT, IL1R2, ACAD9, CD320, TLX1, HIF3A, EIF2S3B, USP6NL, OR2L13, PDLIM7, ACTL7A, TMEM217, ZAR1L, ORC3, RBM14-RBM4, CACNA1E, CDHR5, LIMK2, PTGES3L, SLC25A37, HDAC9, CXCL6, CFAP92, TUBA4A, TRIM27, APMAP, RPS27A, CINP, SRSF12, DNER, ESF1, TOX4, CA4, ZAN, OXSM, CACTIN, ANKS1B, ZNF229, FAN1, ZNF875, CNTNAP3, FYB1, ZNF157, GHRL, KCNK1, SLC24A2, EPHB1, HCAR1, PRCC, EPB41L5, GPR61, AIFM1, NKAP, MMP25, VWCE, ST6GAL2, STOML1, BTNL8, EPOR, GPR37L1, FBXO39, NREP, MMP9, MTCL1, RWDD3, RPS6KA2, MPP3, CWC15, HYKK, RIPK4, TENM4, TAS2R19, ACSF2, IFIT1B, SLC22A23, C2CD2, PRKCH, TPM2, UNC79, NDUFB3, MDM4, SLCO5A1, IFFO1, EP400, SEMA3A, NSUN6, TMPRSS2, ZNF284, NEIL2, HS6ST1, ESCO2, INVS, CTNND1, MOB3A, APLF, ZNF83, MYH3, TRIM9, SPIRE1, CALHM6, RASSF8, PHF13, LRRC8D, PI3, OR52B2, ZNF419, DNAI3, GLI1, PI4KA, KIF27, CCDC125, PNN, ARL6, BTBD8, FOXN2, FKBP7, ULK3, HSPH1, DTNA, SYNDIG1L, STKLD1, SLC1A1, ZFC3H1, DGAT2L6, SHMT1, PPL, UTP4, CLDN9, N4BP3, KIF26B, TMOD3, TMEM223, RHOV, SCML1, LIMCH1, CARHSP1, IL1RN, SERGEF, SGK1, AFAP1L1, CXCL12, PDP2, PDE7B, DOK4, ACTR3C, FCGR3B, SELENBP1, ZNF66, PSKH1, OR2T34, YTHDC2, LMOD1, PFKFB2, DRC2, TBC1D3F, ZGRF1, EXOC4, PHC2, KRT1, AHSP, PRPF40B, C1orf146, FAM78A, NPEPL1, CD200, DHX34, RABL6, RIGI, SLC4A1, RHOQ, PTP4A1, SLC25A39, KCNK12, LCN2, GGNBP2, YJEFN3, ZNF682, KLF1, ALAS2, ARMC10, XPNPEP3, LAIR2, CABIN1, STX10, RIPOR2, RAP1GAP, HBZ, UBXN1, CYTH4, ARHGEF38, NFYA, DTWD2, NAGK, BACH2, MED21, MMP15, PRR5-ARHGAP8, DDAH1, C1QTNF7, HECW2, KCNH3, SLC6A16, CCDC42, PDAP1, TEX14, ANKRD44, MPPED2, AMPH, NBPF9

Column: 41598_2019_41205_MOESM2_ESM.xlsx-Table_S8-Supplementary_Table_S8_Top_10_DEGs_in_2nd_HR_vaccinees_vs_baseline
Caption: Supplementary tables 1–14
Genes (571): AKR7A3, GFOD2, TMA7, MAPKAPK2, THEMIS, RHOD, TIGD5, CANT1, HIPK2, MORN3, PNMA1, SRGAP1, USP30, SAMD4B, CBFB, TCERG1, RPL8, CSPG4, TNPO3, CDADC1, EHD3, CD69, HYI, EIF4ENIF1, SUMO4, BCL11A, SCAF1, RUNDC1, TRMT2B, AIP, MTMR3, C20orf202, CDIPT, WDFY1, ENGASE, MGST3, LRIT3, GBA2, TRIOBP, TARS2, RAB3IL1, SMG6, CLN8, UBC, ZFYVE21, CC2D1A, TMCC3, CEND1, CLIP1, SPTSSA, SNX20, ITPK1, SCNN1D, SLC26A11, DPEP3, TNFAIP3, RPL3, PRR12, TSC22D2, DENND10, SFPQ, APOM, DYRK1A, TBKBP1, CARD11, ZNF141, SLC39A14, POLR3E, POLR1B, DIP2A, SUGT1, TTC38, SETD2, ARPC3, SLC12A4, H2AZ1, PELI2, ZMYM4, VPS51, PJVK, TRIM8, ZNF469, PRH1, KCNMA1, LRP10, KRT73, CYP2F1, MID1IP1, SLC22A4, ITGB3, PHGR1, SLC27A2, MS4A2, MAP3K11, HNRNPD, YJU2B, FAM156B, KIAA1614, MLLT1, ABCA5, EXOSC10, RAPGEF1, MYO15A, PEAR1, PSKH1, PPARA, LRRC8A, CUL4A, RAB11FIP5, MNT, IFIT1B, TMED6, TMEM184B, TSHZ2, C17orf107, UBN1, ZNF296, ADA, KCNS1, FNDC3B, COX6A1, SLC9A2, CEP170, ERF, ARHGAP30, CABP7, PTPRE, NFYC, KHSRP, FURIN, SYVN1, TIMP2, DVL3, DSG3, PPP2R1A, JUNB, RIC8A, PCYT1A, CRIPT, ABL2, ALOX5, SLC7A6OS, RFX1, CSF2RB, RIN3, EVC, CLEC16A, OVCA2, P2RY8, RCC2, DCP2, SSBP4, CASKIN1, FASTK, ATXN7L1, SHFL, CRYBB1, FBXL14, INPP5E, CYTL1, ZBTB4, VEGFA, VASP, UCK2, PANK2, BMAL2, HTR1F, APOBEC3A, KPNB1, SDHAF4, ATP8A1, GYS1, RMDN3, NOTCH3, UGT2B11, MYO18B, MBTD1, BRCC3, UBALD1, PDE1B, TOR4A, PHC2, SLC66A1, BCS1L, GFI1, BIN1, PSMF1, CCSER2, SH3BP1, DPY19L3, SLC35H1, DYNLL2, TBC1D10B, POMK, C5AR2, SLC23A1, CHIC2, PPP1R11, IGLON5, PAGR1, THADA, FNDC9, NDUFA8, PECR, DVL2, PSMD3, KDM4E, CCDC85C, DEPDC1, PPP2R2D, GGN, KIF1C, LGI4, TMED9, KSR1, SREBF2, FAM221A, KCTD13, C8orf58, GLIPR2, TSHZ3, SCARB1, UPRT, ELOVL5, PRR33, POLR2E, KIF21B, S100A8, PLEKHG5, ZSCAN30, CPEB4, ARSG, COL11A2, GOLGA7, RAB10, UBE2D4, EME2, SRA1, ZCCHC24, LMNB1, PRRC2A, PTGER2, KLHL29, ANKRD13A, DIP2B, ALDH2, COL4A6, NUDT4, SLC9A8, NFATC2IP, TCF20, DMWD, MVP, CRACR2A, PCSK5, RNASE1, TTC31, LBX2, CXCR4, QRFP, PALD1, TBP, GNAO1, HAUS5, RBM15B, DSE, EXOC3, CCRL2, ZNF101, C19orf47, METTL25B, ZNF865, PEA15, HEXIM1, SHLD1, WIPI1, SCML1, ARID3A, TAF10, PHOSPHO1, HHLA1, AP1B1, MRPL37, GOLGA8T, ZMIZ2, DAGLA, OTUD7B, P4HB, CLDN15, CUEDC2, C22orf39, DISP1, AGO1, DDTL, INO80B, CACNG8, SETD1B, FOXD2, ARHGEF6, FZD3, LRRC73, CAMTA2, TARS3, OXR1, TP73, ENDOV, CDCA4, JAG1, ZBTB37, SH2B1, GMIP, RASGRP2, LSM14A, RNH1, ANO6, ZNF460, AARD, CRTC1, WDTC1, ELMOD3, BET1L, MCHR1, ATAT1, ARRB1, ALPL, CAPN7, TSC22D3, ZNF609, MRNIP, PEAK3, SATB2, PABIR2, ADCY5, RCAN3, PLOD3, CD83, PPP6R1, PRDM10, ERCC3, ARHGAP23, TRIO, SLC38A7, UBE2L6, BTBD2, RAPH1, LRRC39, ZNF519, ARID3B, RRM2, ZDHHC5, CBX1, BRD4, FBXO34, FGFR4, SMC4, PACS2, PGLYRP2, ZNF286A, LPCAT3, PRKCE, ZFP92, ZNF83, RNF103, IL17RA, RSPO4, PDXP, MYO9B, KCTD19, FOXO4, DICER1, GTPBP1, CYP7B1, ASB14, KCNV2, EPX, IGSF9B, LENG8, FAF1, TRAPPC2, SH3GL1, ZNF492, RAB44, SLC31A1, C12orf57, PCDHB13, PSMD11, ZNF746, SAFB2, SPATA13, SATB1, DCAF10, ENSA, PANK4, MPDU1, ZNF513, SORBS3, DHRS4L2, COG8, COX6C, MED19, FOXK1, STARD9, H2BC13, XRCC1, ZNF589, PRICKLE4, PPP1R1A, AKIRIN2, ZNF580, ZNF550, SIGLEC10, ALG1, SMARCA4, CD53, MGAT3, HRH4, ARID5A, PSEN1, ST6GALNAC2, ZC3H4, DDX46, KLF8, SSH3, ANGPTL6, C2CD3, FOXD4, RNF135, ARPC5L, SULT1A3, PDZD9, RNF44, PEX11G, MINK1, EED, BAIAP2L2, PRKD2, PADI4, STT3B, RILPL1, PRR3, SAT1, GSE1, ZMIZ1, POU2F2, FZR1, PPARGC1B, IPO4, RGP1, PCTP, DUSP28, PKP4, TAS2R41, ENO3, ARID1B, TOLLIP, TECR, ARK2C, PLVAP, CIC, CREBL2, EMC10, CACNB3, TSPAN32, SGPL1, CDK8, TEKTIP1, NCOR2, FBXL12, HNRNPUL2, PIKFYVE, MICOS10, TMEM186, PHF12, SRF, NAMPT, PROB1, MCM5, CDC123, SPINDOC, AJM1, VWCE, ATRAID, TMCC2, TTC3, SWAP70, MRGPRX3, ARRB2, CAPN10, ZNF142, LRCH4, KIF13B, SIM2, SHOC2, HNRNPL, NCKAP1L, COQ6, NAV2, ZSWIM9, HYPK, ITGA4, ZFP64, ZNFX1, HLA-DOB, IFI16, NEK11, CXorf65, MEF2C, MAPK8IP2, CCSAP, MOV10, SLC43A2, SDHA, CCND2, TTC24, ZBTB1, PLCB3, SZT2, B4GALT5, MDH1, RNF152, C19orf25, ZC3H11D, KDM5B, ZNF629, ZNF18, PGPEP1, LIMA1, MS4A4E, CITED2, ATP13A1, AKT2, MTX1, RUVBL1, CDKL1, CDHR3, ZNF526, ZNF763, TNFRSF10C, FAM185A, CLDN9, NADSYN1, AK8, SIAH3, SLX1A, CASC3, NDUFV3, MSMP, FGD1, PIP4P1, NFIC, CHERP, TNNI3K, SACK1H, TEPSIN, SLC25A37, ZNF587B, PI4KB, ZNF441, WBP1L, RUNX2, ARID1A, RPS20, ACTB, GRIN2D, EML3, CNOT6L, RHOB, TAF1, DAPK2, DENND4B, NLRC5

Column: 41598_2019_41205_MOESM2_ESM.xlsx-Table_S9-Supplementary_Table_S9_Top_10_DEGs_in_3rd_HR_vaccinees_vs_baseline
Caption: Supplementary tables 1–14
Genes (185): SNX12, RNF135, MS4A3, CYB561D1, VPS51, DCUN1D3, GLIPR2, PHF3, CDADC1, SMYD2, CD300E, IPMK, LATS2, PLXNA3, HSPA14, CCL2, SCARB1, TARS3, ALOX5, EMC7, CRYBB1, TAS2R41, INSIG2, ZNF124, SLC20A2, TENM4, TTC3, CYBRD1, GTPBP1, NEU1, SLC10A1, SPIRE2, NDUFA2, EZH2, CCDC141, COL17A1, MPDU1, ADTRP, UBN1, LSMEM2, OTUD4, ADIPOR1, CD69, TPK1, NKIRAS1, SH3BP1, DTX2, TRPV5, UQCC5, FBXL2, ALPL, GLI3, DYRK3, RP2, TMED7-TICAM2, ERF, ADSS2, CASKIN1, SMG8, SHOC1, CIMIP2A, SLC25A2, GPRC5B, PDE7B, APOM, EYS, CCR1, SLC43A2, TFG, SH2B3, LRRC25, SLC23A1, TMED2, DUSP28, GBP6, IFIT1, BTBD18, EME1, KCTD14, MTG2, STRADB, EHMT1, FAM222A, IL17C, PIGR, ERVW-1, NAA50, OR10AD1, CASTOR2, VASP, PTGS2, OR5K2, CANT1, FBXL12, NUB1, DHRS11, SFR1, METTL25, LRRC39, BATF2, ZNF738, GRIPAP1, ZNG1B, ZNF561, TMEM242, ZBTB8A, LFNG, THAP12, GCH1, ELOVL3, ZNF707, MCM9, HMGB3, ANKRD18A, OPA3, RNF166, ARHGAP39, SPOPL, MTHFD2, KIF23, MYH11, KCNV2, IFIT2, BAK1, CTSC, IFIT5, LYPD5, CREBL2, SPRED2, SPIN4, CRABP2, ELAPOR2, DNAJB11, TCAF2, RAB21, DHRS1, IL1B, ITPK1, PCDHGB1, ZNF778, PDS5B, XKR7, UBA3, UBE2L6, CCRL2, SCN9A, SLC12A6, PCDHGA10, WIPI1, POLR3E, GTF3C2, RELL1, ZNF704, RAD50, HNRNPH2, SLC22A4, PDCD10, NEO1, LCN12, TMPPE, LPCAT1, PLEK, DHDH, STOM, SIPA1L2, ANKRD22, ARHGAP23, SH3BGR, JAG1, ATAD2, RGS2, TAMM41, FZD3, CEBPB, SMG6, TMEM117, UNC5A, TAP1, NANOS1, SLC35A5, IPO4, CLIC5, TMCC3, SYT9, CIMAP1B

Column: 41598_2019_41205_MOESM2_ESM.xlsx-Table_S10-Supplementary_Table_S10_Top_10_DEGs_in_4th_HR_vaccinees_vs_baseline
Caption: Supplementary tables 1–14
Genes (640): SIPA1L2, GPR21, RBM15B, MAPK8IP3, NAB2, GRIN2D, FBXL18, SLC16A8, ERGIC1, SRP19, AP2A1, NBEAL2, PPM1F, POFUT2, PLEC, PLXND1, KLRD1, EXOC4, RAB33B, LRRC3, IVNS1ABP, DAAM2, SETD1A, ARHGEF1, PRR5, ORC1, ABCB11, RIC8A, CLDN9, PODNL1, PRKD2, LTB4R2, ADIPOR1, MYH9, PRRC2A, TNK2, ELOVL5, CCDC13, CCND3, GNA12, CIMAP1B, SSH3, DAPK2, RABL6, DYRK4, POLD1, SLC43A2, ZNF324, STPG4, WASF2, PPP1R16A, ZER1, WDR81, PTK2B, ATG2A, MUL1, TBC1D1, LBX2, BAP1, GPA33, NDUFA2, ARID1B, SARM1, MAPKAPK2, RAPGEF1, BSDC1, GLT1D1, ADAT3, PRCC, LTO1, ABHD17A, GRIN3B, MMP14, SIMC1, SLC25A22, GLTPD2, TRAPPC9, KCNK5, ZMIZ1, ZNF710, NRBP2, SLC9A1, FZR1, TPD52, ZNF628, NOMO1, OTUD7A, AJM1, CSPG4, SRXN1, RBM23, MGLL, PSMF1, TAP1, GTPBP1, TRABD2A, ADGRL1, CLPTM1L, LY6G5B, EFHD2, PPP1R11, CXCR2, UQCR11, RCOR3, PDXP, CHST13, POU3F1, UQCRC1, TTC3, KIF13B, SBF1, REPS2, CSF2RB, GBA2, NEURL4, DUSP28, RBM4, YJU2B, RALGAPB, KIF21B, TMCC2, EPOP, SHISA5, RFLNB, DAAM1, GATM, DVL1, CLIC5, NBEAL1, DHX34, SLC9A8, TONSL, MMP25, MAP3K10, LRCH4, ARHGEF6, COL4A2, RHOB, SKI, MTSS2, PLEKHO2, SIRPA, RTN4RL2, FANCA, PHOSPHO1, HDAC5, ZFP92, CHST7, AURKAIP1, TBL3, LRP10, AKAP17A, SPOCK2, CAPN15, PCDHGB3, LRFN1, SCARF2, SLC41A3, PELI2, DCAF15, PDE1B, TECPR1, LETM1, TLE1, ALOX5, KCNC4, PCDHGA11, INSRR, NTNG2, GPN2, ERF, EME2, RNF166, CD70, MYO1F, PLOD3, SLC20A2, IFNGR2, H6PD, ZNF319, PRSS36, SRMS, INPP5E, RGS12, SLC25A42, PLVAP, VAV2, CDT1, PAQR4, RPS6KA2, SHH, SLC66A1, TP73, CHAF1A, MGAT3, DNAI3, ARL8A, RIN3, UBTD1, RAB11FIP5, CARD11, MCHR1, GPR52, ULK1, PWWP2B, CNNM4, VWCE, VASN, KCNAB3, POLR3E, ADA, NR6A1, STAT5B, MTCL3, MNT, GPR108, ZBTB7B, NKPD1, SLAIN1, RELL1, MNS1, MYO1D, PPP2R2D, PHC2, NKAP, PEAK3, PRKCZ, ZNFX1, TAS2R41, CARHSP1, PRRC2B, CLSTN2, VSIR, ABL1, CLPTM1, CADM4, WNT7A, SBNO2, MPP3, UBN1, ARID3B, FAM53B, ACTB, RPS26, ATP2B2, CANT1, LGALS3BP, AP5B1, AKIRIN2, KHSRP, RFX1, RXRA, TST, AMDHD2, LRRC24, AMFR, CACNA1I, SLCO2A1, ZNF865, NBPF9, TLN1, MYO9B, PSMB8, PCSK1N, PTCD1, DENND5A, RUVBL1, ATP8A1, GRM2, RNFT2, PIGR, ACACB, FBXW9, CD300LD, IL1RN, LRRC14, TBX19, NFIX, LILRB1, KLF2, PDZD4, CASP3, RELB, UPP1, BAHCC1, SLC19A1, SPATA2, TLDC2, ZSWIM4, THAP12, DMWD, GMIP, RNPS1, DTX2, XYLT1, GTPBP6, PTGDR2, ITGB7, C17orf107, SNTG2, ARID1A, BAK1, FBXL6, H4C11, LRP11, ANKS1A, DGKQ, ASB13, FAM76B, INTS4, TMEM238, ELAPOR2, TLE5, RNF187, BET1L, LRWD1, MMP9, TCF25, PIP5K1C, ALDH2, UNC93B1, TRIM62, KREMEN2, SKIC2, NUDCD3, NRXN2, UQCC1, CCDC85C, DVL3, ABCA2, ZNF335, RANGAP1, TREX1, DGKD, ZNF142, FAAP100, CFD, S100A8, POLRMT, RPL8, RCC1L, SMG5, PPP1R16B, ETV5, KLHL21, C1orf174, ERCC3, RBM38, PPRC1, RAB11FIP4, FOXD4, NRROS, MEX3B, ADCY3, STK40, IRF7, SPIN4, PLEKHM1, SH3GL1, CASZ1, KLB, ZNF219, MINK1, CCDC141, RNF26, PTPN7, IQSEC1, PITHD1, GZMM, KIF26B, NCOR2, FURIN, MRTFA, ALPL, KY, RERE, SMG6, PLK3, IDH2, PELI3, ABTB1, BBS4, YKT6, PHF13, FAM151B, CREBBP, TTYH3, PLEKHM2, ARRB2, AKT2, ASPHD2, GPT2, DIP2A, GPR153, VSIG8, ADAM8, SYNDIG1L, EPHA2, MGP, CAMTA2, TMCC3, HELZ2, RUMY4, SLC12A7, CIC, SPATA2L, SLC5A11, NOTCH1, SH3BP5L, RCE1, MEP1A, BCL7B, ZNF446, SPG21, GNA14, PPP2R3B, INPPL1, ZFPM1, TENT4A, FZD6, GRK2, DHRS1, RNF44, CNKSR3, TCAP, CXorf65, ECT2, NHERF1, FAM222A, JPH4, AMIGO3, SLC45A4, MPO, RAB35, ZDHHC18, CGN, CCR3, REXO1, SLC2A1, SESN2, TANC2, LRRC25, UBE2O, PEA15, WRNIP1, ESYT1, CMC2, GRIP2, CSNK1G2, MAP3K11, NPLOC4, ZSWIM9, EPB41, ARRDC2, ENO3, FXYD5, DNER, CLCN6, PHF12, ANAPC2, TNFRSF8, PPM1G, SYT2, INSIG2, SCARB1, PIK3C2A, ABR, ZNF16, VPS18, PKN3, SMO, MYO1C, WDR97, PTPN9, PRR5-ARHGAP8, LRRC8A, DHRS11, CASTOR2, PKD1, HBG1, TRPC4AP, ARL6IP6, MSL1, IRF2BPL, TUBGCP6, RUNX1, FBRS, TMEM175, KRTAP16-1, AP1B1, SFPQ, SNX20, IL2RG, MLLT1, DNM2, DHX37, SMARCA4, UCKL1, SAMD4B, H1-3, OPA3, XKR7, SOFU1, ANPEP, PDAP1, QSOX1, RASSF8, TICAM1, PALD1, GPAA1, TRIM17, SEC11A, HIVEP3, TCIRG1, RAF1, ABHD11, DCUN1D4, TAF10, TMEM184B, DDX51, TARS3, TSPOAP1, LKAAEAR1, UBE2S, CREB3L3, TOM1L2, NOTCH3, TNFSF12-TNFSF13, IGF2R, PRR7, WNT1, XRCC1, TOR4A, LCN12, ABHD5, BICD1, ZMIZ2, SPATA18, GALE, SNAP23, BTBD19, ATG16L2, CBX7, GLI3, HYI, GPS1, TRIM65, ITPK1, MXD4, TRIM8, TMEM117, XXYLT1, OMG, FBXW8, KATNB1, PEX11G, PINK1, QRICH1, EVI5L, FBXL12, KLF16, TLN2, PDLIM2, KCNH3, PSKH1, DNLZ, SRF, SACK1H, INTS11, SP7, ATP6V0D1, ZDHHC14, PLEKHG1, PPP1R12C, DVL2, PPARA, TBCD, CES3, LMF1, PFKFB4, CSNK1D, RRM2, INTS1, PCDHGB7, TMEM169, TUSC1, UNC79, CBX6, ZNF787, PLA2G6, EHD4, CRTC3, NEU1, MSN, WDR54, PBXIP1, TNFRSF14, CENPB, CROCC, VPS37C, SNAPC4, GIGYF1, JAG2, TEX9, APOM, DYRK3, MLLT6, OVCA2, SHFL, MICOS10, RAP1GAP, ACTR5, TUBGCP2, IPO4, CNNM2, KSR1, ZFAND3, UBALD1, FASN, CCDC9, S1PR2, ZNF875, DOC2B, AMZ1, SLX1A, MTFR2, GNB1, SIPA1L3, BAG3, ARHGEF18, FOXD2, ALOXE3, AOC2, ENGASE, TRAF4, REEP4, ZNF408, FBXO41, C2CD3, FAM193B

Column: 41598_2019_41205_MOESM2_ESM.xlsx-Table_S11-Unnamed_1
Caption: Supplementary tables 1–14
Genes (7): TENM4, CD69, ITPK1, ALOX5, CANT1, UCKL1, CXCR4

Column: 41598_2019_41205_MOESM2_ESM.xlsx-Table_S12-Supplementary_Table_S12_Correlation_Matrix_of_top_10_DEGs_Table_2_associated_with_PRNT50_titer
Caption: Supplementary tables 1–14
Genes (16): PLXNA3, POLR3F, CD83, ALOX5, NAMPT, MS4A3, CXCR4, ALPL, CANT1, UCKL1, TENM4, CD69, FZD3, POLR2F, NADSYN1, ITPK1
